Paper: PMC9428760
Gene lists read by software from the paper's tables and supplementary files (Rummagene). Names were converted to human gene symbols, whatever the organism studied; row order is not kept.

Column: fneur-13-988854.nxml--Unnamed_0
Caption: normal groups were analyzed. An overview of the differential gene expression is presented in **Table 3**  Differential expression of all cytokines in peripheral blood samples between the postoperative CSDH and normal groupsCCL2EGFIL-10IL-1αAngiopoietin-2IL-6MMP-8HGFTNF-αMMP-9IL-8VEGFR2VEGFProlactinD-dimerIGFBP-3MMP-1PDGF-BB
Genes (10): CCL2, EGF, HGF, IGFBP3, IL10, IL6, KDR, MMP8, MMP9, VEGFA
